Paper: PMC6527683 (part 12 of 12)
Gene lists read by software from the paper's tables and supplementary files (Rummagene). Names were converted to human gene symbols, whatever the organism studied; row order is not kept.

Column: 41467_2019_9773_MOESM32_ESM.xlsx-Supplementary_Dataset_29-Unnamed_23
Caption: genes affected by the same association signals in each cell type analyzed (Supplementary Data **29**)  Supplementary data 29
Genes (800): LMO4, EXOC4, PALM2AKAP2, SEC24D, CDYL2, FTO, COL23A1, MEX3B, KCNMA1, GINS4, PYHIN1, ARAP2, TMED3, HERC4, CADPS, TBC1D14, IQCB1, DIDO1, SPTLC1, SLC39A9, STC1, SLC22A1, TTC7B, TRAK1, SFXN5, ZBBX, DOCK1, TNR, SLC38A4, DCAF1, TNFRSF8, POFUT3, DCC, WNT5B, FRMD4A, THRB, VPS41, COL6A3, STAC, DLG2, POT1, GRXCR1, BRD10, TUBGCP3, ARID5B, CAPS2, CCDC60, EDARADD, RAB3C, ITPR1, VGLL4, DAB2IP, CCDC39, NFYA, ENOX1, TCF4, GSPT1, SYNRG, MYL1, TTC39B, CRYZ, B3GALNT2, KLF12, KCNQ1, MEF2A, BUD23, MTHFD1L, ALG10B, ATP1B1, PRDM2, BABAM2, PDSS2, YWHAE, APBB1IP, RANGAP1, DRAXIN, BCL9, IRF2, SIN3B, UNC93A, ZFAT, TTLL5, SOCS6, TNRC6B, ZNF197, PGCKA1, FOXP1, RABGAP1L, SPP2, CRACR2A, SYTL3, AAK1, INPP5A, PRKACB, RPS6KA1, BIRC6, CLSTN2, RBFOX1, SOX12, MYO7B, ZC3H15, TRERF1, CREB5, ELF2, CCDC69, RNF145, HHIPL2, NPM1, IRF6, NOS1, CRYBA4, LRRIQ3, NHSL1, ARL4A, CACNA2D3, SLC16A4, TPK1, GIT2, DYNC1I1, ST8SIA2, EYA3, TTC39C, HSD17B4, COMMD6, CHRNA7, GAB2, TMPO, DNAJB14, NLRP1, THSD4, SYNDIG1, ZHX3, KLF9, SLC4A8, FOXN3, CSMD1, RORC, ALOX5, PXDN, TRMT11, DIP2A, RNF144B, PAK4, PSMB7, PLD5, FBXO28, THBS2, DNAAF9, DIP2C, ATP8A2, TACC2, WDR7, KIAA1328, ADAM19, TNC, EIPR1, IL31RA, CLEC14A, NOS1AP, RASSF5, CLIC5, RFTN1, PYROXD2, CCDC149, TRIM33, SPRING1, AFAP1L1, ATP8A1, SPOCK1, DNAJA2, RIGI, BICD1, PUM2, GOT2, NIPSNAP3A, ASAP1, FGGY, ROR1, GSG1L, PACRG, FIP1L1, GALNT2, STK39, CAMTA1, RAI14, SYNE3, AGBL5, KDM2A, GNA11, AGTPBP1, NDUFA12, UBE3D, ABCA9, TLE1, PTK2B, ST7, TFB1M, ITGA11, PLEKHM3, BTC, RNF10, HSPA14, KCMF1, MCM7, EGFR, RARRES1, CROT, PCSK6, REC114, PPM1K, ING5, PDGFRA, LCTL, CASZ1, SYNE1, MMRN1, SNX29, GOLGA3, CYFIP1, PARP12, ACSS1, KLF7, MYO3B, FOXK2, AQR, ACOXL, ZNF100, CCDC59, ZNF451, C3AR1, MYMK, SGCG, SPIB, HOXA3, PRR5L, SYNE2, MAPKAP1, SLC35D2, SLC6A9, UQCRHL, LYZL1, CRBN, DIS3L2, PPP1R12A, RMDN2, PTP4A2, HFM1, DCAF17, ZNRF2, ERC2, NCKAP5L, HPN, NCAM1, URGCP-MRPS24, ADAMTS15, PLPP4, FREM1, TCTN1, RNF111, MGST1, ADAMTSL1, MAST4, CRIM1, THADA, CUBN, CHLSN, G3BP2, WDR72, DAP, TMEM65, MED16, UTRN, MAGI2, FHIT, TESPA1, FILIP1, TMEM266, MYCL, UTP11, FANCA, TADA2A, DTNBP1, ATXN7L1, WNT7A, SH3BP4, NAV2, MYOM1, B3GALT6, RDH13, FCRL2, MAPK6, GLIS1, FRMD4B, NEDD4L, H3-5, MRPS35, ADAM12, KLHL2, MBP, SLC22A13, CDH17, GRID1, TAFA5, SLC60A1, OSM, ADGRE1, ACSL1, VPS54, VPS39, NTRK2, MBTD1, CDKL1, CRNKL1, CDH20, GDAP1, GRHL2, KDM4C, TNIK, SLFN12L, SLA2, ANKMY1, DCP2, ROS1, ANXA3, SPAG17, HMGN3, ADAT1, PSTPIP1, RASGRP3, INPP5D, CHST15, CIMIP1, FAT1, EMP1, IFT54, CDH13, FOCAD, APPL2, FSTL4, DGKB, NR4A3, TMEM182, ITGA3, RBM26, ZNF737, LDLRAD4, BTBD2, MAP2K3, ADGRF4, HOOK3, TSPAN14, NXN, ASPH, COL13A1, CPNE4, SALL4, ZNF331, SLC26A4, IGF1R, NSMAF, C7orf25, ATF2, LCP1, DYM, MMP26, TGFBR2, KLF11, COL25A1, EMC2, MORN3, CACNA1D, BNIP5, H4C16, RNF130, RGS6, TOP3A, CPQ, PLCE1, DNAJB11, DENND5A, MCPH1, SHISA6, FYN, ARHGAP10, FER, P3H4, GRM8, PPFIA1, XYLT1, IQGAP3, ALK, BCL2, MAL, WDFY4, STK4, G3BP1, SMOC2, STMN2, EPHA7, PRDM15, WWOX, COQ8A, UBE3C, NEDD4, DYRK1A, NOTCH1, CCT6B, GNAQ, SLC17A5, AHI1, ANTXR2, UPP1, GPCPD1, ERAP1, TRDMT1, CNOT4, RAPGEF4, STX18, FBXL4, SLC1A4, TWF1, TSPAN18, LGR4, ZBTB20, ZAP70, TMEM132B, MEAK7, HACD2, PPP2R2B, IMMP2L, CLASP2, RAPGEF5, PMAIP1, CASP12, CHMP2B, SMYD3, CCDC141, FMN1, G2E3, HK2, IPCEF1, SP3, HNRNPM, PHF12, KSR1, WARS1, SNX14, SLC41A3, BDH1, IFFO2, NRG1, ZMIZ1, SLC9A3, CNN1, SLC14A2, OPA3, PARD3, MSRA, IQUB, PRUNE2, COPB2, MATN1, INPP4B, CAMK1D, NUMB, MEGF6, MARK3, SGSH, SIX3, KIRREL3, PRKCA, PSMA1, SH3BP5, EIF5B, VAC14, QRFPR, PANX1, RNH1, AMFR, DPYD, SNX3, USP12, TARBP1, RSRP1, ST18, ZNF692, RGSL1, KRT78, THRAP3, PFKFB3, HGFAC, OSBPL3, ELMOD1, LEKR1, UTP6, POMP, VTI1A, NBEA, THAP12, PPP1R1C, SPATA9, KRCC1, THEMIS, MEX3C, MYH6, DNTTIP2, MFHAS1, HTR3A, NCOA2, SORCS3, MKNK1, SENP1, SPAG16, UBL3, FGF14, RTN4, OPCML, TAF4, FAM25G, ELMO1, FARS2, GAS7, PLCL1, TENM2, EMP3, ENTPD6, HAPSTR1, ZFYVE28, SLC47A1, NPIPA5, TRABD2B, DAB1, BAZ1A, NEBL, PPP2R5A, ARHGEF10, VPS50, CLDN5, TMEM178B, TEAD1, PRKN, ITPR2, TMEM229B, AFF1, GFRA2, YIPF7, RIN3, GLRA3, TTF2, SNX6, CEP97, EMB, GFRA1, ZNF423, CNDP1, LHFPL6, FHIP1B, COL14A1, PREX2, LAMA3, LRRC8B, FCHSD2, KIAA1549, USF3, RPRML, RNPEP, RRP1B, KCNK9, KDM3B, NKX6-1, NUDT12, MAD1L1, DHX35, PAX1, ST6GALNAC5, PRKAG2, CTTNBP2, MSR1, RPUSD3, TMEM108, NLRC3, ADAMTS17, TRUB1, PDE7A, H6PD, WWC2, PERP, NUP98, RAD23B, GRIP1, PDZD2, ANKRD17, GAK, MYO5A, RRP15, PLEKHA2, RUNX1, TMEM63C, STAMBPL1, IQGAP2, SACM1L, FLCN, TBC1D1, SGF29, IMMT, LRP2, SGO2, TSNARE1, MYO10, NCS1, GXYLT2, ARHGAP15, PGLYRP3, SLC1A2, AHCYL2, CDK6, PRKCB, PLS1, GLUD1, ARB2A, MED27, EPB41L3, KLHL7, GMDS, NDUFA9, ARHGAP18, C10orf53, ANK3, CALD1, PPIP5K2, BMPR2, YPEL2, MB21D2, SLMAP, IFT88, AKAP1, SLC39A11, BTBD3, ROCK2, CSRP1, TPH2, CCDC125, ZNF341, NKAIN3, AKAP13, C3orf49, TRIM35, STK3, UEVLD, OC90, PBX4, ABCC4, AGBL1, MAML2, CNTN5, GTPBP10, SUCO, PAG1, MACROD2, PIAS2, RP1, PARVG, TDRD3, TIAM1, DISP1, ABTB3, TMEM184B, LYPD6B, DPP6, APOL3, DSE, DAPK1, GRIN3A, MRPS27, TTI1, AP3S2, GABRB1, CEACAM3, IGSF21, DET1, EBF2, SYNJ2BP-COX16, TMEM218, EIF2AK2, ENPP1, NINJ1, SNX18, XRCC5, SPATA13, ITGA9, TIMP3, KAT6B, SIM2, AKNAD1, SMAP1, DIPK1C, M6PR, ZNF343, CDK5RAP2, ERCC8, ATAD2, TCF12, ZFAND4, SORCS1, DIPK2A, NLRP5, VEPH1, XPOT, RBPMS, CD84, HSPG2, ING3, NEK3, CAMK2D, TAFA1, DDX60, NPC2, SERINC5, EYA2, KAT2B, FMNL2, ZFYVE27, PBX1, PIK3C2B, KIAA1217, REST, RELN, MYL12A, RRAGD, HACD4, FIG4, RPP30, FLT4, CAPSL, MOB3B, LRBA, PDLIM5, MCTP2, GLCCI1, OXR1, STARD13, GABRG3, ANKH, UBA6, SLC10A7, ACAP2, EIF2AK4, KRABD2, MMP12, INO80D, PCDH7, GRB14, ANKRD44, ZNF678, DRC9, ITGB5, HSD17B7, SERINC1, TSC2, DOK6, ALG6, ARFIP1, OSBPL10, PIP4K2A, PITPNC1, SLCO3A1, DESI2, SORL1, GALNT17, CEP41, EPC1, UQCRC2, ABHD3, PLA2R1, EMSY, SIPA1L3, PDE8B, PFKFB4, MAP3K5, CDKAL1, ACOX3, RGL1, RAPGEF2, C5orf15, YTHDC2, GRIK1, NR2F6, PTPRM, SLF2, RABGAP1, TBPL1, ALG14, FBXO46, NFYB, C5orf58, SYK, SCAMP1, ARHGAP31, MECOM, CEP120

Column: 41467_2019_9773_MOESM32_ESM.xlsx-Supplementary_Dataset_29-Unnamed_24
Caption: genes affected by the same association signals in each cell type analyzed (Supplementary Data **29**)  Supplementary data 29
Genes (560): SPAG16, KLF7, CNIH3, STK39, TGFB2, SDF4, CCDC59, MYO3B, YWHAE, RAI14, PARVG, VPS39, DET1, ANKH, MYH6, C5orf15, ASAP1, SIM2, AGBL1, MAL, BUD23, PPP1CC, ING3, HAPSTR1, XPOT, PPM1K, ANKRD17, SERPINI2, ARF3, FETUB, SLMAP, DTNBP1, LMO4, KLHL2, DCD, NLRC3, DYRK1A, LDLRAD4, SLA2, ELMO1, TPK1, WARS1, MAD1L1, ZNF718, ZNF800, PARP12, ATP8A1, TNRC6B, ELMOD1, RARRES1, PARD3B, BDH1, POMP, EIF5B, NCOA2, GRID1, DCAF1, SPIB, DNAJA2, CLIC5, HOOK3, TRPC1, ZNF331, OPRK1, SLC16A4, UEVLD, LHFPL6, BAMBI, CNDP1, CD200, TPH2, MAST4, GSPT1, AHCYL2, ITGA9, DCBLD1, SLC47A1, C5orf58, TBPL1, TACC2, IQGAP3, RABGAP1, WWOX, EIF2AK4, ACSL1, FBXL4, MED16, NOTCH1, RPS6KA1, PSTPIP1, CPXM2, GOLGA3, TRDMT1, FANCA, PRPSAP1, MFHAS1, FOXN3, M6PR, STX18, ZC3HC1, DENND5A, CDKL1, TNR, REST, DAB2IP, GRXCR1, ACSS1, ABHD3, NBEA, ZFAND4, GATA4, CTSC, IRF2, COL25A1, ARHGAP10, UBE3C, GNAQ, DAB1, SLC9A3, FOXP1, CCDC69, PPP2R5A, SLFN12L, BRD10, EFNA5, B3GALNT2, VRTN, CLASP2, ZFYVE28, ADAT1, YTHDC2, GDPD5, TSPAN14, ATF2, PTPRU, CD84, THEMIS, ARFIP1, ACOXL, RELN, ARAP2, CDK6, FOCAD, TMED3, UTRN, RUNX1, TTC39B, FOXK2, WWC2, MBP, SENP1, IMMT, RPE65, UTP6, KAT6B, APOL3, RNF130, ATP1B1, SH3BP5, PIK3C2B, STK4, ADAMTSL1, LRBA, APBB1IP, DENND1C, GINS4, UBL3, TAFA4, PIAS2, CEP112, PRKAG2, ZNF692, PPIP5K2, HACD4, PRKCB, SYNE2, WDR7, PGLYRP3, NUP98, SYNE3, KRABD2, GLIS1, ABCC4, SERINC1, AREG, HNRNPM, CDK5RAP2, SNX18, AQR, MBTD1, ZFAT, XRCC5, NIPSNAP3A, KCNC2, STMN2, GSG1L, EMC2, HERC4, CPNE4, RNH1, MED10, SYTL3, FIG4, STAMBPL1, MED27, XKR6, OPA3, VTI1A, ALDH1L1, ORAI1, KLF12, MAML2, OGFRL1, DDX60, ARL4A, FAT1, GABRA4, PTP4A2, MYL12A, CAMTA1, TARBP1, IFFO2, ERAP1, RASGRP3, FILIP1, VGLL4, ID4, TMEM184B, DOK6, LCTL, FCHSD2, LAMA3, AGBL5, PTK2B, TMTC1, VPS50, NDUFA9, KIT, AKAP1, PRKD1, USF3, GPCPD1, STK3, RPP30, FCRL5, RORC, KIAA1328, XYLT1, ZNF451, OXR1, TMEM65, ULBP1, PIP4K2A, AP3S2, GOT2, PFKFB3, PAG1, CRACR2A, TRERF1, PRR5L, ZNF737, RGS6, DNAJB14, YPEL5, HSD17B4, SMIM19, EMB, EPHA7, DYM, RNF10, COQ8A, MKNK1, ATP8A2, ARHGAP31, DCAF17, TP73, KAT2B, NDUFAF2, CNOT4, NFYA, PITPNC1, GABRB1, CEP120, INPP5A, LRRC8B, FYN, TNFRSF8, DPYD, HHIPL2, RNPEP, OSM, NDUFA12, VPS54, PSMB7, PHF12, MCM7, TNIK, SLC10A7, SLC17A5, WT1, RANGAP1, PDSS2, CRBN, PDE1A, ARB2A, RPUSD3, OC90, TMEM132B, THADA, AP3D1, CCBE1, MB21D2, HSD17B7, TCF12, RNF145, BAZ1A, ANKMY1, ROR2, CECR2, IQGAP2, TGFBR2, CCDC39, GIT2, PYROXD2, ZNF763, PUM2, RDH13, CRYZ, KCNK9, CSRP1, PRDM15, ING5, RMDN2, PRKACB, INO80D, CCDC125, FRMD4B, POU6F2, ROCK2, NKX6-1, EBF3, BCL2, NUPR1, TOP1, TBC1D1, SYNE1, FBXO46, RFTN1, AKR1B1, HFM1, SERINC5, ARHGAP18, EIF2AK2, RBM26, CREB5, PAX5, FER, DIDO1, PDE7A, BIRC6, YIPF7, RRP1B, WNT7A, TFB1M, EYA3, RAB3C, INPP4B, LEKR1, FBXO28, KDM4C, PAX1, TMEM218, FAM117B, AGTPBP1, ANK3, CRNKL1, CAPSL, MEX3C, PPFIA1, HYCC1, CAV1, KLF9, RABGAP1L, GNA11, STAP1, RAPGEF4, TEAD1, PLPPR1, NAV2, INPP5D, MYO5A, FLCN, HGFAC, IQCB1, DNAAF9, POT1, KDM3B, ITGB5, EIPR1, EMP1, HOXA3, ADAM19, FBLIM1, PEBP4, MARK3, TWF1, SFXN4, FAM163A, CDYL2, G3BP1, SLF2, MECOM, RAD23B, ALOX5, IPCEF1, MEF2A, PRDM8, CDH23, LHFPL2, DAP, ELF2, CCDC60, LCP1, COL23A1, CROT, FGF14, STC1, ITPR2, DESI2, HMGN3, SYNRG, PBX4, FIP1L1, TDRD3, GRIP1, DIPK1C, COPB2, TADA2A, GNAO1, AFF1, RSU1, RBFOX3, CDKAL1, FHIP1B, SACM1L, MYCL, NUMB, BCAS1, SLC1A2, IL31RA, MCPH1, SLC22A13, DIPK2A, UTP11, SP3, TIMP3, CEACAM3, HSPA14, KCMF1, PLEKHM3, PBX3, SLC4A8, MEAK7, DIP2A, DRC9, TOP3A, ABCA6, MAP3K5, PERP, GLCCI1, SLC39A9, C3orf49, SORL1, IQUB, THRAP3, MEX3B, NSMAF, SPRING1, SUCO, ARID5B, TTC39C, XPO4, ANKRD44, EPC1, CAMK2D, FBXO34, SNX14, TMEM63C, TTF2, KDM2A, EMSY, UQCRC2, URGCP-MRPS24, ZFAND2A, TMPO, UPP1, RASSF5, ENTPD6, FGF20, ZAP70, ELK4, MAPK6, ZBTB20, PRUNE2, SLC26A4, DCP2, PALM2AKAP2, FGG, ACTL8, NPM1, CREG2, SYK, ADGRG6, ACAP2, SOX12, NOS1AP, DYNC1I1, SLCO3A1, ARHGAP15, USP12, NINJ1, OSBPL3, CASP12, KLF11, GXYLT2, SEC24D, SNX3, SNX29, TIAM1, MRPS35, TMEM108, YPEL2, MRPS27, GRHL2, C3AR1, PYHIN1, SGSH, KRCC1, CCDC149, DRAXIN, AHI1, BICC1, DOCK4, TP63, DIS3L2, SYNDIG1, PLEKHA2, PAK4, RAPGEF5, ITPR1, IGF1R, GAS7, ZNF100, RTN4, CHMP2B, COMMD6, ATP7B, SIN3B, ZNF92, LRP2

Column: 41467_2019_9773_MOESM32_ESM.xlsx-Supplementary_Dataset_29-Unnamed_25
Caption: genes affected by the same association signals in each cell type analyzed (Supplementary Data **29**)  Supplementary data 29
Genes (587): EIPR1, PTDSS2, YWHAE, TNFRSF8, GAS7, XKR6, RNF111, SLCO3A1, SLC16A4, ARB2A, KDM3B, IQGAP3, KAT6B, PHF12, ARHGAP15, TAFA4, ACOXL, PPM1K, TWF1, MB21D2, DENND5A, CEACAM3, IRF2, MAL, SGSH, OPA3, AHI1, FMNL2, BMPR2, ACAP2, SYNDIG1, WDR7, ELF2, AKAP1, TRERF1, EYA2, IGSF21, MARK3, AGTPBP1, KIAA1328, SORL1, APOL3, ZBBX, SLC47A1, DRC9, ADGRF4, RNPEP, C5orf58, ARL4C, ATG14, HPN, PARP12, PYHIN1, DCP2, BAAT, KCNH1, PRUNE2, BDH1, TMED3, IMMT, SNX14, XRCC5, ITPR1, EPC1, KLHL2, YIPF7, FBXL4, TAF4, FCHSD2, DRAXIN, PTPN13, MEF2A, FHIP1B, VTI1A, SERINC1, ERCC8, EBF3, HK2, KLF12, MATN1, HSD17B4, MEAK7, SLC22A13, MED16, CSRP1, AGT, EYA3, ARAP2, GOLGA3, TEAD1, NFYA, PARVG, MAML2, KLF7, IFFO2, ELMO1, DSE, KAT2B, TTC39B, RBM26, NIPSNAP3A, OC90, PAX5, FBXO28, UTRN, DAB2IP, NXN, DTNBP1, SPRING1, RSU1, ZNF197, ZNF800, INO80D, SYK, IFT54, CYFIP1, PREX2, CREG2, ADGRG6, PRDM2, IL31RA, SYNRG, ACSL1, TNIK, FGF20, DNAJB14, MCM7, NDUFA9, HNRNPM, NRG2, ZNF692, GRB14, REST, PLEKHA2, REC114, CNN1, UBE3C, CDK5RAP2, NYNRIN, ATP8A1, SIN3B, ZNF678, LRRC8B, SYTL3, SMIM19, PRDM15, ZFAT, RELN, COL25A1, EIF2AK4, CAPSL, AKAP13, EMSY, HTR3B, TSPAN14, EMC2, ANXA4, DYM, NEDD4, NOS1AP, ZFYVE27, YTHDC2, LHFPL6, UPP1, CDKL1, TPH2, OSM, ADAM12, GXYLT2, STX18, PALM2AKAP2, CACNA1B, DCD, SP3, RASSF5, TMC2, WNT5B, ALOX5, INPP5A, USP12, THAP12, TMEM65, ABTB3, XYLT1, AHCYL2, UEVLD, CD84, WNT7A, STK3, CDKAL1, MAP3K5, SOCS6, ELMOD1, PRDM8, DIP2A, NOTCH1, TNRC6B, PFKFB3, MAD1L1, RUNX1, HHIPL2, PLS1, SMAD3, CACNA1D, KDM2A, GSPT1, TMPO, ADAT1, ANK3, ZNF644, CCDC69, RAI14, TADA2A, MCPH1, DIPK2A, HSD17B7, MYO7B, EMB, ITGA9, GIT2, USF3, EGFR, CDYL2, SPTLC1, SIM2, MAPKAP1, COQ8A, NDUFA12, ARHGAP31, ARL4A, RPP30, SIX3, SLC22A2, ZNF100, CPNE4, SLC39A11, SYNE3, ITGB6, MAPK6, KLF9, NKX6-1, ADAMTS17, GRXCR1, ATRNL1, SLC9A3, MYO5A, CD200, RAB3C, BTBD2, DNAJA2, RAPGEF4, NSMAF, PRKAG2, SACM1L, CAMTA1, STPG2, STC1, PRKACB, EIF2AK2, NBEA, FOXP1, CCDC39, FRMD4A, FGG, FANCA, KCNMA1, SLF2, RANGAP1, COPB2, ARHGAP22, RGSL1, MED27, OXR1, PPIP5K2, SNX3, FLT1, HOXA3, CHN1, SNX18, SIAH2, IQCB1, PIK3C2B, ACSS1, KLF6, PIP4K2A, AGBL5, TFB1M, SLMAP, COL4A2, WWOX, CHMP2B, TOP1, C3orf49, SYNE1, ABHD3, RPUSD3, NCOA2, SCAMP1, C10orf53, SENP1, ZNF451, DOCK4, NPM1, OSBPL3, SLC17A5, BCL2, DAP, LRBA, FCRL5, RNF144B, AQR, ZNF331, MYL12A, TTC39C, ANKRD17, STK4, BIRC6, MYCL, CASZ1, ITPR2, BCAS1, NUP98, CEP120, TNR, COL13A1, PBX4, PARD3B, KLF11, PRKCB, PPP2R5A, KCNK9, EMP1, DYNC1I1, ATP8A2, DNTTIP2, DESI2, TRMT11, TOP3A, TPK1, FBXO46, PUM2, PAK4, ADAM19, FOCAD, YPEL2, COMMD6, HEPHL1, GLCCI1, FOXN3, AGBL1, TSPAN18, C3AR1, TCF12, DDX60, CCDC149, PERP, NCS1, CIMIP1, TSNARE1, AP3S2, ZFAND4, FOXK2, MBTD1, LDLRAD4, TRAK1, PDE1A, SH3BP5, CCDC185, GPCPD1, ZNF341, MEX3B, EIF5B, GDAP1, CCBE1, NLRP1, ADAMTS2, URGCP-MRPS24, KCNQ1, ZNF92, CROT, ROCK2, NUMB, KDM4C, PSTPIP1, ABCA9, UQCRHL, LMO4, GTPBP10, TBPL1, RTN4, OGFRL1, AMER3, HYCC1, EVC2, NINJ1, IGF1R, VAC14, CRACR2A, HERPUD1, EBF2, INPP4B, INPP5D, TP73, PPFIA2, FYN, CAMK2D, RIGI, METTL8, TGFB2, GLIS1, COL23A1, ACOX3, CHLSN, SGF29, UBA6, SOBP, BUD23, XPOT, CLIC5, SOX12, TRDMT1, CPVL, ARFIP1, HAPSTR1, SNX29, DENND1C, VPS41, ING3, ITGB5, THEMIS, TIAM1, DET1, ZNRF2, P3H4, TMEM218, ABCC4, CNOT4, CRBN, SYNE2, TDRD3, PCSK6, BAZ1A, B3GALT6, TRIM35, HSPA14, KCNC2, CAV1, ATXN7L1, WARS1, CALD1, CDK6, B3GALNT2, KCMF1, RNF145, MFHAS1, SUCO, MTHFD1L, ASAP1, M6PR, MEX3C, TSC2, SLC4A8, MYO3B, SPAG16, RDH13, STAMBPL1, GOT2, VPS50, DNAAF9, NUDT7, PDE7A, HERC4, CEP97, GABRB1, TIMP3, KIT, RRP1B, CNN3, STMN2, MEGF6, TMEM266, RNF10, BMERB1, CNIH3, YPEL5, SLFN12L, PIAS2, PAX1, LAMA3, MKNK1, NCKAP5L, RASGRP3, SLC1A2, PPFIA1, ARHGAP10, STK39, SERINC5, TTF2, DIS3L2, RORC, ANKRD44, ZMIZ1, G2E3, ANKMY1, ARID5B, OTULIN, RBFOX3, BRD10, H4C16, IQGAP2, GRIP1, RPS6KA1, DAB1, SPIB, TSHZ2, TRABD2B, USP31, PRKCA, MECOM, PLPP4, DCAF1, NEK3, CASP12, PITPNC1, DYRK1A, TMEM229B, TBC1D1, TGFBR2, KRCC1, SLC10A7, ING5, EPHA7, EFNA5, GSG1L, FLCN, MOB3B, MRPS35, XPO4, CHST11, ORAI1, CCDC125, POT1, SPAG17, ZFYVE28, GNA11, THRAP3, HOOK3, TMEM184B, ERAP1, RAD23B, C5orf15, DIDO1, ENTPD6, ITGA3, RGS6, PTK2B, PTPRM, ANTXR1, HACD4, ALK, VPS39, FIP1L1, RABGAP1, SEC24D, THADA, SLC39A9, KRABD2, FRMD4B, TARBP1, ALDH1L1, RFTN1, NBAS, VPS54, ELK4, H6PD, NLRC3, TMEM63C, CRNKL1, EXOC4, NAV2, DCBLD1, GRHL2, LCP1, NEK6, PGLYRP4, UBL3, OPRK1

Column: 41467_2019_9773_MOESM32_ESM.xlsx-Supplementary_Dataset_29-Unnamed_26
Caption: genes affected by the same association signals in each cell type analyzed (Supplementary Data **29**)  Supplementary data 29
Genes (494): RDH13, MTHFD1L, TBC1D14, MEX3C, B3GALNT2, FBXO46, FRMD4B, PRKD1, GABRB1, CNOT4, AP3S2, SYN3, DIDO1, TBC1D1, APPL2, XPOT, MAPKAP1, TMEM108, CEP97, SERINC5, DNAH8, ANKH, KAT6B, REST, ITPR2, TOP3A, SLC10A7, NKX6-1, VIM, YTHDC2, EMC2, SLFN12L, MFHAS1, TFB1M, RAPGEF4, ERAP1, GDPD5, MAP3K5, FOXP1, RNF145, SIGLEC15, FBXO28, HAPSTR1, ARL4A, DYRK1A, BCL2, PLEKHM3, ACSS1, CCDC39, H6PD, SH3BP5, TSPAN18, PKP2, ADAM19, CEP112, TNFRSF8, KLF9, BUD23, LACRT, FIG4, ITPR1, VTI1A, DAB2IP, LHFPL2, YWHAE, ROCK2, CAMK1D, CROT, GSG1L, EIF5B, STK4, GXYLT2, IFFO2, AKR1B1, HOOK3, STAMBPL1, GIT2, KDM3B, RMDN2, EPHA7, ANKRD17, VEPH1, USF3, MYL12A, ASAP1, NUP35, SEC24D, PRR5L, EMSY, FGF20, STC1, ALOX5, SACM1L, PRPSAP1, RIGI, PRKACB, SNX29, ALDH18A1, C5orf15, FETUB, SYNJ2BP-COX16, WNT5B, MEF2A, NLRC3, PRDM15, ABHD3, ADAT1, TGFBR2, RASSF5, TMEM229B, MCPH1, PLAC8, ANKRD44, NDUFA12, APOL3, KLHL2, RGL1, FGF14, TCF12, COPB2, PTP4A2, SOCS6, WDR7, COL25A1, EYA3, G3BP1, PIAS2, SPIB, XKR6, DENND1C, TMPO, OC90, PHF12, PFKFB3, LRBA, AFF1, ZFAND4, SGF29, RABGAP1L, YPEL2, DENND5A, ARFIP1, GINS4, SLMAP, FIP1L1, DET1, NSMAF, SLC1A2, MARK3, UBA6, RORC, CDYL2, IL31RA, C3AR1, TOP1, FYN, STMN2, RPS6KA1, ZNF692, PARP12, NIPSNAP3A, SUCO, RPUSD3, TTF2, KCMF1, CSRP1, PAG1, NEK3, IMMT, RPP30, ARHGAP31, PPIP5K2, PPP1CC, GRIK5, WT1, ALDH1L1, VPS50, BIRC6, XYLT1, DNAJB14, TPGS2, CRNKL1, KLF7, TBPL1, TWF1, SLC39A9, ARB2A, MAL, CRACR2A, PPM1K, GLCCI1, RABGAP1, GRID1, PYHIN1, PARVG, GOT2, IRF2, M6PR, GNAQ, SLC17A5, URGCP-MRPS24, KCNC2, OSBPL3, IQGAP2, MBTD1, NCOA2, UBE3C, KRABD2, S100A9, KIT, HSPA14, ACSL1, ZNF100, C5orf58, RGS6, MYCL, MEAK7, TADA2A, PRUNE2, ARF3, LMO4, KDM2A, MAST4, PLPPR1, ELMOD1, DUSP10, GPCPD1, MED16, EIF2AK4, ELMO1, LRCH3, ZNRF2, RAI14, AQR, SMYD2, ANK3, ZFYVE28, NIPA1, DIP2A, MORN3, SNX3, MRPS35, DESI2, CD84, INO80D, CDK5RAP2, EBF3, RBFOX3, TDRD5, INPP5D, TRERF1, MAML2, SPRING1, ARHGAP18, OPA3, MDGA1, FOXN3, RUNX1, LCP1, CDH23, COQ8A, XRCC5, SIM2, WWOX, UTRN, RFTN1, PTPRU, RNH1, AKAP1, PDE7A, INPP5A, PAK4, SDF4, DCAF17, UBL3, PPFIA2, PSD3, ANKMY1, CNIH3, RASGRP3, FOCAD, RNF10, SPOCK1, WNT7A, WARS1, GNA11, FANCA, SOBP, SP3, TRIM35, EIF2AK2, RPE65, BAZ1A, ELK4, RAD23B, CLIC5, RSU1, MRPS27, NDUFA9, PSTPIP1, TSHZ2, HSD17B4, MCU, PRKCB, MKNK1, BDH1, SLC4A8, GSPT1, PPP2R5A, IGF1R, KAT2B, OSM, FOXK2, FHIP1B, SLA2, PITPNC1, ADAMTSL1, NPM1, TMC2, IQGAP3, ROR2, VPS54, FLCN, ALG14, NFYA, DNAJA2, TMEM218, ARID5B, DOK6, ING5, ZNF331, TTC39C, TSG101, HNRNPM, VPS39, TIAM1, THRAP3, TSNARE1, RRP1B, SIN3B, THEMIS, KLF6, ZNF197, SYNE3, MB21D2, GNAO1, IQCB1, EMB, EIPR1, HERC4, INPP4B, TSPAN14, STK39, GOLGA3, DYM, EPC1, TMED3, CHRNA7, FBXO34, ACOXL, DENND3, NEK6, DDX60, ANXA4, LAMA3, YIPF7, KLF11, RNPEP, NOS1AP, ATXN7L1, PAX1, RBM26, ELF2, CDKL1, SLF2, THADA, SYNE2, EMP1, PIK3C2B, NUMB, TTC39B, ABCC4, MYO5A, PAX5, GTPBP10, PUM2, C3orf49, SNX14, CHN1, CPNE4, SNX18, HACD4, MCM7, NBEA, RTN4, GATA4, PTK2B, STX18, PPFIA1, SLCO3A1, ALG10B, HS3ST3B1, RARRES1, ADAMTS2, LRRC8B, DCAF1, NUP98, SLC9A3, DYNC1I1, TACC2, ING3, AOX1, ATP8A1, TNRC6B, UPP1, SPAG16, MCC, CAMK2D, OXR1, CEP120, TAFA4, TMEM65, DNAAF9, KRCC1, MED27, FBLIM1, SMIM19, OGFRL1, MYO3B, NLRP1, KCNK9, SGSH, ATP8A2, BRD10, ZNF644, ZBBX, CYP20A1, DCBLD1, PRKAG2, HSD17B7, CHMP2B, SLC22A2, TSC2, TNIK, FLT4, SYTL3, ARAP2, CCDC69, TEAD1, KLF12, ARHGAP15, PLEKHA2, FCHSD2, FBXL4, ZFAND2A, TPK1, VAC14, PBX4, HMGN3, SLC16A4, CAPSL, XPO4, DIS3L2, USP12, ERCC8, SORL1, DIPK2A, MAPK6, AP3D1, TARBP1, CDK6, CCBE1, PRDM8, SYNRG, POT1, IFT54, PIP4K2A, TRUB1, CRBN, MEX3B, ACAP2, UTP6, DAP, TGFB2, SENP1, ZNF800, KDM4C, AGTPBP1, TRMT11, NPBWR1, RNF111, MAD1L1, HK2, NOTCH1

Column: 41467_2019_9773_MOESM32_ESM.xlsx-Supplementary_Dataset_29-Unnamed_27
Caption: genes affected by the same association signals in each cell type analyzed (Supplementary Data **29**)  Supplementary data 29
Genes (575): SIAH2, CSRP1, PDE7A, KDM3B, RORC, PARVB, ZNF692, CPVL, BMPR2, PYROXD2, PPFIA2, POU3F1, FBXO46, SLC41A3, ROCK2, SYNE1, PPM1K, IL31RA, ARL4A, LMO4, PIAS2, FGF20, LRBA, RNF10, CALD1, NXPE2, CCDC185, DCAF1, TGFBR2, UBE3C, ARID5B, CHMP2B, RIGI, MYO7B, RDH13, TBC1D1, PARP12, ARF3, RUNX1, ABCC4, IGF1R, UBL3, PSMA1, TP63, GNA11, FOXP1, DESI2, GXYLT2, ITPR1, TRERF1, FILIP1, RPE65, ING5, ERAP1, WWC2, KCNK9, APOL3, OSM, PTP4A2, RABGAP1, NAV2, WDR7, ZBBX, TOP1, KRT78, DYNC1I1, TPK1, MCU, CHN1, KDM4C, BUD23, CRYBA4, ZBTB20, BTBD2, IQGAP3, SH3BP5, SLC4A8, SYNJ2BP-COX16, ROR2, RMDN2, RBM26, DIP2C, NEK6, TMED3, PLEKHM3, PLCL1, NIPSNAP3A, TADA2A, XPOT, OGFRL1, LEKR1, ASAP1, TCAIM, RRP1B, ING3, TNRC6B, CCDC39, GLCCI1, GLIS1, SGSH, MARK3, CHST11, SLC17A5, ATP8A2, CECR2, KRCC1, PLEKHA2, MYL12A, RELN, DRC9, SNX14, EYA2, KIAA1328, UQCRHL, TNIK, PCSK6, BIRC6, MFHAS1, KCNC2, TMEM229B, SYTL3, DIP2A, CEP97, MCM7, CAMK2D, STK39, PERP, TCTN1, C3orf49, LCA5, TP73, NBEA, ANKH, ZFAT, KLF11, SNX18, AKAP13, FOXK2, PGLYRP3, OPRK1, PIK3C2B, CHRNA7, KRABD2, MAST4, CRACR2A, ORAI1, ELMOD1, SLC30A7, SIM1, AQR, RASSF5, CDK6, NSMAF, SLC22A13, RPUSD3, GOLGA3, DPYD, MAPKAP1, BCAT2, RSU1, ARHGAP18, AGTPBP1, XPO4, MEX3C, AKAP6, HSD17B7, UQCRC2, UTP6, PMAIP1, TGFB2, NOTCH1, KAT2B, ARHGAP22, IRF2, EMSY, ZFPM2, MRPS35, MAD1L1, USF3, AFF1, SLC10A7, TPH2, RPP30, FBXO28, DCAF17, ANKRD17, H3-5, NUDT7, ARB2A, B3GALNT2, RANGAP1, FLCN, OSBPL3, XRCC5, C3AR1, AP3S2, LAMA3, MECOM, PIP4K2A, SLC16A4, TTC39B, CCDC125, ADAT1, TFB1M, WNT7A, VTI1A, PRR5L, CBLL1, SPOCK1, CASP12, NLRC3, MED27, DTNBP1, UPP1, PDSS2, PHF12, VAC14, PITPNC1, ITPR2, APBB1IP, FIP1L1, SEC31A, IMMT, SLFN12L, TMEM65, PYHIN1, TSPAN18, LRRC8B, COPB2, HSPA14, NYNRIN, UEVLD, GNAQ, HNRNPM, KDM2A, SUCO, ARHGAP15, EIF2AK2, KIRREL3, NCOA2, BDH1, GUCY2C, ANKRD44, WNT5B, TRIM33, SLC47A1, VPS50, EVPL, WT1, MAP3K5, TMEM178B, GIT2, RAPGEF4, ATP1B1, PALM2AKAP2, EYA3, SLC60A1, FOXN3, INPP4B, SACM1L, THADA, DRAXIN, PTPRU, HACD2, SOCS6, ZFAND4, MAL, LDLRAD4, MBTD1, TRAK1, ABCC11, THRAP3, ALOX5, HAPSTR1, WWOX, TBPL1, DYRK1A, NPM1, TRIM35, DET1, SNX29, NCKAP1, SLC39A9, YTHDC2, VPS39, RGS6, KLHL2, AKNAD1, ZFYVE27, REST, ABHD12, TSPAN14, PHACTR3, HSD17B4, INO80D, MKNK1, PTDSS2, CHLSN, HERC4, CCDC141, VSTM5, MCPH1, URGCP-MRPS24, TCF12, IQCB1, NXN, PRDM2, UBA6, KLF9, ACOXL, IFFO2, LPA, CD84, TTC39C, UTRN, SCAMP1, AMER3, SGF29, KAT6B, CASZ1, SDF4, RHOBTB2, PBX4, KLF7, LCP1, TXNRD1, TSC2, ITGB5, PAX1, DNAJA2, XYLT1, DNAAF9, TIAM1, INPP5D, DAB2IP, RNPEP, PAG1, NRG2, GSPT1, KCNQ1, MEAK7, CTSC, GPCPD1, KCMF1, ARAP2, NEK3, ELMO1, GINS4, SLMAP, TTLL5, ADAM19, USP12, DDX60, PPP2R2B, NBAS, EIPR1, SLC9A9, EIF2AK4, TAF4, CDK5RAP2, FSTL4, IQCJ-SCHIP1, MED16, MAPK6, CRNKL1, ZNF800, TOP3A, FRMD4A, TTF2, ZNF451, CDKL1, SPIB, PSTPIP1, AKAP1, NFYA, G2E3, PDGFRA, SYNE3, PPIP5K2, PRDM8, AHCYL2, CPNE4, PPFIA1, SORL1, SIN3B, RASGRP3, H6PD, HTR3A, ZNF100, ATG14, SERINC5, OSBPL10, FCHSD2, ZFYVE28, TNR, ARHGAP10, EIF5B, ACSS1, M6PR, GABRB1, UGT3A1, CEP112, SIX3, ABHD3, SPRING1, OPA3, SLCO3A1, TMEM218, HHIPL2, TSNARE1, SYNE2, NDUFA9, FRMD4B, EMP1, BCL9, ERCC8, MAFB, TMEM63C, BICD1, RGS12, POU6F2, ZNF341, KLF12, RGL1, CDYL2, VPS54, STK4, TWF1, TARBP1, CCDC149, FCRL2, DENND1C, GOT2, TRDMT1, RNF145, CEP120, TMEM184B, GDAP1, TDRD3, DIS3L2, SLC9A3, STC1, CAV1, NPC2, YPEL5, YWHAE, EPC1, ITGA11, PPP2R5A, TMPO, GATA4, IFT54, ADAMTS2, EPHA7, ATP8A1, NDUFA12, STMN2, YPEL2, IQGAP2, NIPA1, ARHGAP31, CCDC69, WARS1, FAM25G, EBF3, CPA6, SLC6A11, RPS6KA1, NINJ1, ADGRG6, KLHL7, PUM2, PLPP4, NKX6-1, MB21D2, NUMB, C5orf15, CDKAL1, SPATA9, HOOK3, SYNRG, ZNF331, SP3, LHFPL6, TEAD1, RFTN1, POT1, CNIH3, SOX12, PTK2B, MAML2, STX18, STAMBPL1, PLPPR1, PAK4, CNOT4, PRKACB, TNFRSF8, KLF4, KCTD8, PRDM15, ANKMY1, ARFIP1, HFM1, TRMT11, ENOX1, PRKCB, SNX3, MRPS27, DNAJB14, SLC1A2, PAX5, RTN4, MYO5A, ITGA9, DYM, ACSL1, ZMIZ1, PFKFB3, TIMP3, CREG2, C5orf58, FYN, DCP2, HACD4, NOS1AP, MGST2, GSG1L, FHIP2A, COQ8A, MEF2A, BRD10, SGO2, DOCK4, NLRP1, SLF2, CNN1, SEC24D, MEX3B, HK2, CRBN, BAZ1A, DIDO1, RNF144B, FBXL4, TNC, NUP98, ACAP2, FARS2, ROS1, EMC2, FETUB, PRKAG2, INPP5A, LCTL, EXOC4, MYO3B, RBFOX3, FANCA, EMB, SMIM19, SLC1A4, ADAMTS1, TMEM108, MEGF6, DAP, FOCAD, FLT1, ATXN7L1, ITGA3, CROT, SENP1, BCL2, SIM2, FHIP1B

Column: 41467_2019_9773_MOESM11_ESM.xlsx-Supplementary_Dataset_8-Supplementary_Dataset_8_Predicted_regulatory_effects_of_genes_GW__Th2_cells_r2_0_5
Caption: Supplementary data 8
Genes (404): TP53INP1, HAAO, ANAPC1, HECTD4, ZNHIT3, TNFRSF25, MYNN, TREH, BACH2, SLC9B2, KCNH8, PIGW, RBM17, TENT4A, CD48, STK38, MAP3K14, GSDMA, FLVCR2, RGS1, AVIL, JADE2, DOC2A, SATB1, IL22RA2, CTDSP2, ACTN1, CCNE2, FLAD1, IL7R, BCL9L, FBXO48, MRM1, TAGAP, ZBTB7B, GLB1, TNFRSF14, ZBTB8B, MALT1, HBS1L, ABCB9, ZC3HAV1L, REL, IRF5, TBX6, MAST3, IKZF3, VMP1, SPEF2, CYP27B1, ZNF532, FAM167B, PSMC3, TNP2, CUX2, MANBA, TRMT112, CAMK2G, ZFP36L2, SAMD7, PLEC, CSF2RB, ARHGEF25, THRA, TLCD3B, B4GALNT1, LCK, TEC, PPA2, SH2B3, BANF1, CD5, NPPB, GRB2, MMEL1, UPK2, CD40, PHGDH, IFI30, GPR65, CD69, KMT5A, C3, VANGL2, JAK1, NGRN, VDAC1, EFEMP2, STAT3, TTC34, CLCN6, ZBTB11, CLTC, EIF3B, TRIM14, WWOX, GDPD3, TBC1D3G, RAB3A, RUNX3, PDE4A, CMC1, CDK2AP1, PPM1F, ELMO1, FOSL1, DDB2, LMAN2, PLXNC1, ORMDL3, ZNF746, TXK, PLCB3, TOP3B, RPS6KB1, PHEX, RILPL2, OGFOD2, PRXL2B, LPP, SPMIP7, CAVIN1, CD200R1, LEF1, KIF21B, GATA3, CLEC2D, ESRRA, ZMIZ1, KCTD20, RHOH, FNDC1, TRAF3, SHC1, EIF1AD, TGFBR3, TIMMDC1, SESN3, TMEM94, UBE2D3, CBLB, IQCB1, PITPNM2, FOXP1, C1orf52, OS9, CAPSL, MECOM, HHEX, ALDH2, ETV7, TSGA10IP, PLAU, LDLR, RPL6, GRAP2, PHACTR2, ACTRT3, ADO, ZC3HAV1, MYB, SCNN1A, UBASH3B, RPL5, SLAMF6, EXTL2, RCOR1, NDFIP1, SYDE2, PYGO2, KASH5, ESPN, RASGRF1, CYP2R1, FRMD6, MADD, ATXN2, MTF2, ATXN1, PIK3R2, YPEL3, ASF1A, TET2, ALDOA, PTRHD1, MCM9, PBXIP1, NCF4, PDE3B, SENP7, MAF, OLIG3, SLC25A19, CDK4, ZPBP2, CKS1B, PSMA1, LRRC34, SDK1, RGS14, TMEM39A, GRB7, PLEK, MAPK1, POU5F1B, GFI1, IL2RA, MRPS7, TCF7, EEF1AKMT3, TNIP3, CLEC16A, NAMPT, CD37, MPV17L2, GGA3, METTL1, DDX6, MERTK, DHRS11, ETS1, PDE4C, KCP, IQCJ-SCHIP1, PTPRK, TNFSF14, CATSPERZ, TBX21, CENPO, S1PR1, RREB1, EPS15L1, RASA2, ZGPAT, ARHGAP31, CHST12, ANKRD55, RAPH1, SLC9B1, COPB1, KIF11, RPS6KA4, BATF, SBNO1, MTRFR, NLRC5, GGNBP2, EVI5, ZNF365, NAA25, TM9SF2, RRAS2, MIF4GD, SART1, GNG2, ZBTB38, PRDX5, RNFT1, KIAA1549, LTBR, ZFP36L1, KLHDC7B, PRR5L, BRAP, FAM76B, KPNB1, SP140, YPEL1, IFITM3, DLEU7, POGLUT1, KCNK10, LENEP, GRINA, VEGFB, CD58, TEAD2, CARD11, ACP2, SLC6A16, BSDC1, IQGAP1, CD28, ACAD10, PXT1, CTLA4, LY86, NCAPH2, MXD3, NDNF, CYP24A1, EOMES, PARP10, LBH, DIPK1A, SOCS1, PRM1, TRAFD1, PTRH2, VCAM1, AFF1, TBKBP1, SPRY4, CIMAP1B, CTSH, KCTD13, NCOA1, CCDC88B, CD226, ENTHD1, BCL10, SLC12A5, PFDN4, TYMP, GNPDA1, KEAP1, AHI1, TUBD1, INTS8, C11orf68, IL12A, LIMK2, PHLDB1, ANP32B, SCO2, SMARCA4, FUCA2, BAD, CXCR4, ERG, AGAP2, SPRED2, EXOC6, IRF8, MAPK3, GSDMB, KLF2, NPPA, CHRNA9, SYPL1, PPP4C, TRIM71, THSD7B, DEXI, ALPK2, CISD2, IKZF1, ARL6IP4, DOK6, SLAMF1, RPL24, TSFM, IDE, HSD17B4, DYNLRB2, PVR, NR1D1, ITSN2, CD70, NANS, MYBPC3, NCOA5, TOX2, IL20RA, STAT4, RGS21, ZNF438, INAVA, BATF3, CXCR5, CST6, SOX8, DPH5, MPHOSPH9, PUS10, SLC2A4RG, PTGER4, DAB2, HOXA1, GALC, RSPH3, KRABD3, MYO19, CCR4, SYF2, RMI2, S1PR5, TSEN54, SLC30A7, TNFRSF1A, SP110, SLC34A1, CD6, LCLAT1, TMEM87B, DRAP1, NPEPPS, RAD51B, NR1H3, SLAMF7, ALCAM, LITAF, TNFAIP8, LRRC31
